Paper: PMC11226655
Gene lists read by software from the paper's tables and supplementary files (Rummagene). Names were converted to human gene symbols, whatever the organism studied; row order is not kept.

Column: 41598_2024_Article_66094.nxml-Table_1-Gene
Genes (6): APEX1 GAPDH MPG OGG1 PPIC TDG
